Paper: PMC8449434
Gene lists read by software from the paper's tables and supplementary files (Rummagene). Names were converted to human gene symbols, whatever the organism studied; row order is not kept.

Column: 12865_2021_453_MOESM1_ESM.docx-1-Outcome
Caption: all time points, sample numbers assayed at each time point are shown (Additional file **1**)  Additional file 1.: Table S1 Number of available samples at each time point for responses to PPD. Table S2 Comparison of Fractional polynomial and conventional higher order polynomials using various fit-statistics. Table S3 Correlation matrix of random effects from the pairwise model. Fig. S1A Observed and fitted mean functions for the cytokine responses to PPD. Fig. S1B Observed and fitted mean functions for the cytokine responses to PPD
Genes (7): IFNG IL10 IL13 IL17A IL2 IL5 TNF

Column: 12865_2021_453_MOESM1_ESM.docx-2-; 12865_2021_Article_453.nxml--Outcome
Genes (6): IL10 IL13 IL17A IL2 IL5 TNF
